Source: Rummagene, which extracts columns of genes from supplementary tables. Genes are given as human symbols even where the study used another organism, and not in the table's order.

Genes (6): LRR1, ZBED11, GNAQ, PHF19, TMEM107, PDCD5
Column: v1.xml-Table_3-Gene_name

Paper: PMC13538097
